Paper: PMC11271448
Source: Rummagene, which extracts columns of genes from supplementary tables. Genes are given as human symbols even where the study used another organism, and not in the table's order.

Column: 41698_2024_638_MOESM1_ESM.pdf-5-Gene
Genes (6): JAK3, JAK1, IL7R, STAT5B, PTPN2, PTPRC

Column: 41698_2024_638_MOESM1_ESM.pdf-6-JAK1
Genes (7): STAT5A, PTPN2, PTPRC, IL7R, JAK1, STAT5B, JAK3

Column: 41698_2024_638_MOESM1_ESM.pdf-15-Gene
Genes (5): ACTB, JAK3, PIM1, B2M, JAK1
